Paper: PMC6355689 (part 2 of 2)
Source: Rummagene, which extracts columns of genes from supplementary tables. Genes are given as human symbols even where the study used another organism, and not in the table's order.

Column: Data_Sheet_1.xlsx-Ziram-Genes_from_CTD_July_2018
Genes (27): TPO, TNF, IFNG, CASP1, SNCA, DBH, UBA1, CYCS, GNLY, HSD11B1, HSD11B2, CASP8, GZMB, CASP9, IFNB1, NFKB1, MAPK3, MAPK1, GZMA, CASP3, IL1B, IL4, HMOX1, FCGR3A, PRF1, NLRP3, GZMK

Column: Data_Sheet_1.xlsx-MTPT-Genes_from_CTD_July_2018
Genes (312): JMJD6, EEF1A1, NDUFS1, PNPLA8, SMAD1, GRID2, CD68, ETFA, TSC22D1, GALE, RAB2A, PARK7, PRKAB1, KLF4, SYNGR2, MAPK3, DNAJB9, SRPK2, GAD1, RELA, SP1, EZR, SAP18, SLC2A1, TXN, MAP2, FASLG, EPAS1, KIFC2, PRDX2, IL4R, SOD2, UBB, SLC6A4, CX3CR1, UCHL1, MTA1, ATP6V0A4, SNCA, PAK2, LPAR4, BCL2, CAT, GLG1, SLC26A3, MTOR, RPL5, SLC22A1, GRK6, KIF3B, ATP6V1B2, TNF, CCNB1, MARK2, P3H3, CNN2, GRM5, DLST, GCLC, ADCY7, MRPL9, BNIP3, CTSB, COQ8A, PPM1B, MT3, ME1, AKR1A1, ADORA2A, FYN, NOS2, CDKN2D, CSF3, SMPD3, XBP1, DNAJA1, NDUFS4, SNCAIP, RSPO3, GNAI2, CTSL, PINK1, SLC22A2, NR4A2, IDH3A, PNOC, PRDX3, CIB1, SH3KBP1, PFDN1, PIN1, RANGAP1, IRX3, GSK3B, ATP5F1B, ARF1, HRAS, ATRN, ERN1, PIP5K1C, KCNJ6, MAPT, MTCH1, AIF1, CYP2D6, STX4, SYN3, TIMP3, COL1A1, COX7C, DRD3, RAB5A, C1S, NPL, WBP4, KIF5A, RBBP4, NRF1, EIF2AK2, ACAA2, TP53, YWHAG, IRAK1, EN1, SNCG, BAD, NUPR1, EN2, EIF4E, PSMG2, HELLS, GAPDH, PSMC5, EIF5, BAP1, CLSTN1, HSPE1, GSTA4, MC2R, PIDD1, EIF2B4, EIF2A, BCL2L10, CASP9, STIP1, SRP9, EFNB3, FOSB, RASA3, PPP2R3C, RGS2, KIF1B, CARD10, LRRK2, GRM1, PRKN, TUBA1A, GAP43, HMOX1, ATP9A, SFPQ, PIGC, NFE2L2, PPP1R1B, CD44, CLCA2, CALM1, SLC40A1, PTGS2, MRPL20, RAB8A, ALDH1A1, IL1A, RASA1, ASPM, RAD50, GPX1, GRIN1, ENO1, CFLAR, CDK5R1, COX5A, COL6A1, ADNP, PURA, CYP11A1, SEPTIN7, DCXR, MTF2, NSF, CHRNA4, CAPZB, SLC18A2, PHB1, PYCARD, NCAM1, PHTF1, STMN1, VPS28, BAX, MAP2K7, GOLT1B, APEX1, SYT10, C1R, TRAF2, GDNF, RET, NGB, FBXL12, SMAD3, CDK5R2, UBC, TFAM, CCNF, HIPK1, CDH11, EGR1, API5, RAB3A, GPX3, PDYN, COMT, IL1B, CYC1, PDCD6IP, COX7A2L, OCLN, SYT4, ITM2B, MMP7, CASP3, CHRNA6, CCND2, CD9, TPP2, CASP1, SLC6A3, NDUFB5, MAOB, IL6, DPP4, SYNGR3, MAP3K12, GTF2I, NOS1, PSMC2, SENP6, HNRNPC, VIP, MRPL10, HSPA5, SYNGR1, CDC42, CBX5, EEF2, VPS41, DPYSL2, KIF1A, GAB1, ACTR1A, RAD1, TJP1, CCNL2, ACHE, TFRC, CST3, UROS, HSP90AA1, AKT1, CD151, MAPK1, ARRB1, TNK2, PENK, SEPTIN5, CASP12, RPL26, CETN3, MAOA, GATA6, ENO2, ADGRL1, GFAP, RBBP5, TIRAP, GHITM, GPRC5C, FADD, PLAA, UBE2D2, ARF3, EFNA1, SLC1A1, ABCG2, TLR4, HIF1A, ERP44, ATP6V0C, HINT1, TPH2, GMFB, ECM1, DRD2, OPRM1, KAT6B, TH, BDNF, DRD1, PDIA6, CCL2, DDIT3

Column: Data_Sheet_1.xlsx-maneb-Genes_from_CTD_July_2018
Genes (366): H2AC20, TPO, GMFB, STAT3, POU3F3, CYC1, PSMB1, NRTN, ARNT2, CYP2E1, TRAF6, HSPA1B, COPE, CAMP, KIAA1217, ATP5F1A, GSTA3, RTN4RL2, EEF1G, ADAM22, KCNA2, PNOC, ALB, DGKI, BNIP3L, PDCD10, NOS2, MDM4, TXNRD1, CCDC88A, FOS, IDH3A, RIPK1, DRD2, DRD4, ADGRG1, CDK5RAP2, PDHA1, TRAF3IP2, BCL2L1, FASLG, ROCK1, DAP3, HSP90AB1, COX7A2L, E2F1, ITPR1, PTGS2, AMN, UBXN7, ACHE, GSTP1, CXCL10, CCND1, CCL2, GOT1, UPF3B, PVALB, DLL1, PDYN, CASP3, H2AC6, ATP5MC1, CASP8, PSAP, RPS27, MAP2K6, BDNF, RBX1, KCNQ2, FKBP4, CLU, AKT1, BICD1, CDHR4, STRBP, STMN1, ATP6V1C1, IER5L, PRKCZ, GNGT2, PRDX1, EFNB1, CHRM2, CLCA1, SCAND1, CACYBP, CDIPT, KISS1, NTN1, TECR, CXCL8, RELA, SYT5, P2RY4, CASP1, HDAC3, H2BC9, TH, RPL8, MFGE8, CDK5RAP1, BNIP3, HMOX1, EGR4, GM2A, SUMO1, GRB2, AIF1, PDE1B, KDR, MRTFB, KRT6A, HSPA5, EIF4G2, F3, SLC8A1, SLC22A2, BCL2L11, IL2, COX7A2, S100A6, FKBP5, PAX6, GPX1, DNM2, SOD1, VAMP5, NRG1, ACTG1, PGS1, COX6B1, ALAS2, CIRBP, MAP2, SNCA, TMEM42, APBB1, FEZ1, IFNG, ITGB8, HES3, SIRT1, MTOR, UTP14C, TBCK, RPL9, ANXA2, SCAMP2, BAD, CYP1A2, NFIB, LYNX1, ASCL1, LRRC17, ADGRB1, HNRNPM, ELK1, ZHX3, GSTA4, PRDX2, HSPB8, ACADS, MBOAT2, PEBP1, PRKN, PRR7, ATP6V0B, BAX, CDC25C, NFAT5, MEF2C, MYC, TPI1, AP3B2, COX5A, NIPBL, TNF, PCDH7, RPL19, EEF1A1, CALM2, SERPINE1, TIMM13, MAPK1, UCHL5, NTRK2, ENO2, HEY2, ADORA1, CRIP2, CASP9, MBD3, CREB1, ENO1, PSEN1, INHBA, PSMC4, NEUROD1, GCLC, POLR1C, S100A9, GPR27, SLC6A3, LIMK2, TUBB, DRD5, S100A8, PAX5, SIRT3, UBB, APAF1, IRS2, CCL19, UBC, UNC13C, HSPA8, GPT, UBA1, SLC18A2, FXYD6, NQO1, MTHFR, MBNL1, HSD11B2, HDAC6, PTPN4, NPS, ATP6V0C, PTK2B, HMGN5, UQCRC1, VPS45, FGFR3, HK1, AP3D1, DMRTA2, ODC1, TUSC1, CPLX1, UCHL1, ARF3, HSP90AA1, DDIT4, GPX4, PRDX3, RPL41, RPS12, RPS15, MAP2K1, TNR, NOG, SLC5A7, BAK1, KIT, NFKBIA, MAPT, NFE2L2, VEGFA, DNAJB6, NCF1, PCP2, COX6A1, DDX5, LRRK2, SDHB, LAMC2, PLCE1, HSF1, CTSL, ZBTB44, DLST, PLAUR, JPT1, ATG12, NDP, BMP4, BIK, PDGFRA, MAPK3, AR, PIGC, TRPM3, MAPK15, CDK2, TUBA1A, FAS, CASP7, POLR2K, MUC6, DBI, PMAIP1, BECN1, LRP4, PCNA, ITGAM, ATP8A2, CEP290, KCNMA1, GNG5, GSK3B, TEK, CDK5R1, LRRC41, ALDOC, ALDH2, AGO3, KIF1B, BBC3, ALDH5A1, STAT4, GSR, SEMA4D, CYP1A1, CROT, KLHL15, MRPL15, RTN4, SAA2, CRLF2, TXN, TP53, HMGA2, PRL, BMP2, SLC17A8, TNFAIP3, PTPN9, BCL2A1, HEYL, CAT, TUBA1B, ACO2, CD34, NFKB1, IGF1, LIFR, GABRA6, MCL1, RPL12, SLC6A2, STON2, CCL21, KLF2, SOD2, BID, SIRT2, CDKN1A, RAF1, TGFB1, OAZ2, RPS6KA2, GUK1, MARCHF9, CYCS, CEBPD, MACF1, DIP2B, CALM1, BRF1, NR4A1, IL1B, BCL2, HNRNPK, CAPN11, CACNA1E

Column: Data_Sheet_1.xlsx-rotenone-Genes_from_CTD_July_2018
Genes (1041): NUP98, RND1, ABCB1, EDEM2, ELMOD3, PFKL, CDC42, USP21, IVNS1ABP, HTRA1, EIF2B2, DKK4, UBA1, TNXB, HSP90AB1, APLN, CNTF, GLA, MIA2, CD81, NOS3, MCM4, ACAT1, RFC4, ZNF787, SSPN, PPP1R3C, ENC1, ASAH1, LOX, MMP7, BIRC5, TNN, YWHAG, GSTM1, RNF25, CCND2, IHH, COA4, HSPB8, SCNN1G, RPS6KB1, RBP4, MSI2, DNAJC17, TCF4, WDR19, GGCT, GOLGA4, UCP2, PGAM2, QTRT1, S100A11, ATP13A2, PDZD11, ARL8B, PER1, HRAS, TTL, MDH2, FOS, CYBA, SGK1, BRCA1, RPS6KC1, WNT10A, ALDOB, STAT3, BDNF, ATXN3, TUBG1, SV2B, AIFM1, LAPTM4B, WNT2, NPY, CDH1, PDE10A, CD68, XRCC6, ACACA, E2F1, BACE1, IER3, PHB1, IL1RAP, TUBD1, NUPR1, TNFSF11, ATG5, SLC6A6, IFI35, NDUFS6, UBE2Q2, FNBP1, NT5E, JAK1, RUFY2, BTRC, APP, CRTC2, ASB8, TK2, TMEM97, PPP1R1B, BAD, CNOT7, AAMP, TXN, SAP30BP, UBE2Q1, NOX4, CASP7, CD38, FLT1, DHX36, TRAF4, ARHGDIG, NDUFAF3, GADD45A, ATG10, MGP, COX7B, MAPK1, ENTPD1, ASB1, SLC3A1, CRTC3, CRADD, IRF7, HK1, LYST, PLCG1, EIF2S1, PSMA7, FKBP8, FOXJ2, SLK, GSR, BAX, PRKAA1, UBE2V1, DMAC2L, EIF2B1, NOS2, NQO1, ZBTB11, GSTA4, HNRNPH1, DKK2, PPP6R2, HSPB6, SLC6A3, SNAI1, RB1, PDK1, GRM8, PPP1R15A, UGT8, CASC3, IFNG, EN1, PPARGC1B, MAPK3, DPP4, ASMTL, LIG3, SUGCT, DNM1L, MT3, RPL7L1, MT2A, IGF2, TUBA1C, ZNF292, RAPGEF3, ASXL1, ACHE, UCHL1, USP12, LSG1, AIF1, SPTBN1, CEP78, CAMK2B, EGR1, EPAS1, TUBB6, TOMM40, PPL, MTRR, ANGPTL6, PTGS2, S100A1, BIRC2, CDKN1A, OVOL1, WIF1, EBAG9, STIM1, IRAK1BP1, TOMM70, FKBP5, TRIP12, RNF138, MAPKAPK3, TUBGCP3, SRC, DRD1, BCL2L1, FAM76A, MAP2K1, INTS14, TUBGCP2, AP1AR, ICAM1, OFD1, CYB5R1, PRDX6, STAR, MAPK9, GRM4, FBXL5, NPM1, UBE3B, CCN5, ATP5PO, FZD8, DUSP3, KLF2, CXXC5, PEX11A, COX7C, NDUFS2, CAMKK1, POLE2, TBC1D10B, MTOR, MACROD1, PER2, STS, IL10, GSTA3, STAT1, MGLL, NCOA3, SMAD3, S100A6, BHLHE40, GCH1, UQCRC2, E2F7, ATM, FAM13B, FGA, BARD1, P2RX2, ZNF574, SLC6A12, TTLL10, BAK1, CDH3, LARP7, PRODH2, COX5B, CEP152, HSPH1, ATF5, HSPA1A, PPP1CA, NDUFB2, TUBB, KEAP1, ETS1, PGR, CDKAL1, WNT7A, ACADSB, ENPP1, CASP12, TUBB4A, ATP5MC3, GDF15, VIM, CLDN11, RNF44, TNNT1, SCARB2, ODC1, LRPAP1, CA9, RPP38, GABARAPL1, NDUFA3, CCDC174, ZNRF2, ATG7, ING2, MT-ND1, NGF, SUCO, WARS1, ENTPD2, CBS, CEBPB, YY1, IL6, NDUFAB1, BNIP3, HSPB3, TSHZ2, ATP5F1C, CTSC, BUB1B, TIMP3, COL6A3, GRM6, FRZB, OPA1, POLA1, TNFRSF11B, NUDT1, CAMKK2, PROM1, NR3C2, CASP8, RAB3GAP1, DLD, INPP5A, SH3BP5, SNCA, PLEKHA3, HERC3, ATP1A2, MMP1, UBE2Z, TMEM126A, TXN2, WNT9A, SNCAIP, JAK2, NFAT5, ALDH1L2, EIF4EBP1, TUBB2B, DPP7, HSPA5, CYP19A1, SSBP1, SNF8, REXO4, PTEN, PIGQ, PSMD3, CAMK1G, ACYP1, CXXC4, VLDLR, MMP13, CLU, EGLN3, SDC2, LEP, YWHAE, RAB8A, TP53, TUBA4A, TMEM132A, HINT1, GIPC2, S100A4, UNC13C, HEXA, LRRK2, IDH3B, CUL2, GSTCD, PRKCE, RAD51, CLDN2, WNT3A, CD2BP2, SQSTM1, KDELR2, GJA1, SUMO1, NNAT, FANCA, MAPK10, NDUFB3, CDH9, NR4A2, SOD2, CYP1A1, TYMS, ACTA2, ADNP, JUN, WASF1, UBE2D3, PPARGC1A, ANXA2, CRY1, SULT1E1, TTLL12, OSCAR, CLMP, FKBP1A, SERPINE1, LDHA, NR3C1, TOX4, TMF1, TMEM53, ZNF593, TGFB1, COX6A2, SLC1A1, PINK1, MORN1, CD9, SYNCRIP, CCL2, PDE3B, IGF1, PRDX1, GFRA1, ATG16L1, GALNT2, RAD51AP1, PARK7, PCMT1, ZMYM1, HIF1A, DFFB, GPX4, RAB5A, IL4, UBE2M, FANCG, PGAP6, NPPB, EN2, CNTN1, MRPS9, PLAUR, HSPB1, BIRC3, UBE2D2, GCLC, FKBP1B, COXFA4, CTSD, GSS, TUBGCP5, BECN1, TINAG, SRXN1, CD164, ACAD9, PIK3CA, FBXW7, VDR, CREBBP, CLDN5, MRE11, CDCA7, ATF3, IGF1R, MTA3, CDK4, STRIP1, FGF1, ERCC6, AGTR2, FAM131B, NDUFA10, TTBK1, MCMBP, EFR3A, BRD1, NDUFS8, WNT2B, ACO1, JUND, DPP3, ATP5PF, DAPK1, FIS1, VEGFA, ANAPC1, MUS81, SLC25A20, TFAM, TUBB3, NFATC1, HBB, NFE2L2, COX4I1, ARL2, NDUFA5, TIMP1, FAM204A, ALB, STAT6, GRPEL2, MFN1, NDUFA8, FLRT3, PSMB6, TNFRSF10B, H2AX, ZHX1, SDHA, LPL, LAMP2, SOX30, HEPH, AMBRA1, CCR3, EIF2B4, ATP2B2, NDUFB1, CAMK2G, EDN1, UBE3C, RHOA, ESR1, UTS2, DNAJC6, G6PC1, SERPINE2, TIAM1, PPP2R2B, ACO2, SH3BP5L, BCL2L2, PDHA2, NDUFB5, THRA, EPHX1, RPS2, PPARG, TXNDC15, WDR6, UBE2E2, ASRGL1, PSMB2, PSMD8, PRKCD, HUS1, CDK6, PDIA2, NDUFB6, CBLN2, TRIB3, CD163, CD36, BAG5, TTLL11, GSTA2, CHUK, HMGCR, ITGAM, CFLAR, MKI67, ESR2, CXCR4, SLC6A8, TLE4, SLC18A2, RPS3, AGO2, ANKRD37, CDK18, CASP3, FZD10, SET, HSPD1, CASP9, ADAMTS1, AGTRAP, NPDC1, CHCHD10, KIF1A, KDR, KCNA5, TXNRD1, CEBPA, TUBG2, NPC2, UQCRQ, ARIH1, RAD17, AKAP1, SPDYA, ADORA2A, TAOK3, TOMM6, COQ8A, CD63, ANXA3, PTPMT1, CASP6, ACP5, RNLS, DPH7, LGMN, HK2, PITX3, MAP1LC3A, TUBA8, CAMK1D, MERTK, SRGAP2, FASN, PSMA1, CTSF, MCL1, PIR, OPHN1, DIABLO, ADCYAP1, BID, CPT1A, PRKN, PDHB, CAT, HSPA9, ASAH2, MAP2K7, EVA1A, GSK3B, LY6H, LPCAT3, TNNT2, GNAI2, CDK20, SEMA3G, TNF, TIMP2, CTSB, ING1, MMP9, PLSCR3, CYC1, RFC5, HTRA2, DDIT3, LETM1, FTH1, CP, POLB, CD34, RWDD2B, NOB1, PSMD7, RAB3A, TSG101, SOD1, TTLL4, EID1, ZMYND11, NELFA, UQCRC1, IDH3A, GSTO1, TBCD, XDH, MAP2K2, WNT11, NACA, KCNH2, EMCN, FANCC, NAMPT, DNAJC30, FAS, FANCE, NFKB1, SFRP2, ATF4, IRF9, PRRT3, NMNAT3, HMOX1, CXCL8, DNAJA2, GFAP, TRAPPC11, FZD4, SLC68A1, NLRP3, ACD, GPATCH4, DDX27, CD14, IGFBP5, MAPK8, TTLL3, CYP11B1, BAG3, TRPC1, CALB2, RAD50, C2CD2L, EFNB3, FABP4, AKAP9, TUBA1A, TTLL1, SYVN1, ATP5MG, EIF2B5, ARL6IP5, VDAC1, ERN1, SLC66A3, SGPL1, KRT18, RAD18, PPP1R14B, CCNE1, SELENOH, PELI1, PSME2, ERN2, EVA1C, GRIFIN, MYC, ERO1A, HADHB, FZD1, ROCK1, MFN2, ACOX2, NFKBIA, DNAJC7, PTPRD, HSPE1, EGFR, TUBB2A, ITGB7, GCLM, AKT1, PARP1, SHOC2, RAD9A, TLN1, LAPTM5, SNAI2, TUBA1B, MAP1LC3B, SAMD8, ABLIM1, CXCL1, ABCB6, ADCY9, PCNP, NDUFB8, FKBP4, DNAJB5, PNCK, CDH2, CYP11B2, TFIP11, ATP5ME, KCNJ4, CIRBP, MED13, BCLAF3, CNTN2, CFDP1, AADAT, YWHAB, ALDH2, TBC1D14, NOXA1, NDUFAF1, NIPBL, PHF20L1, PMAIP1, RNF145, XYLT2, CXCL2, PSMC5, TRIM32, FANCF, KIF1B, MMP2, NDUFB11, TBCC, SH3GL2, FMOD, COX7A2, TBCA, PTK2, CUX1, PPP1R9A, TOMM34, RET, NDUFS1, TUBB4B, SPATA33, LILRB3, HSD17B4, LTBP2, PHAX, MPO, PABPC4, ANPEP, DHRS7, POLR1E, MAPT, PARVB, TNFRSF19, TGFB2, MBP, XIAP, AGPAT5, AVEN, VTI1A, WASL, SLC2A1, CHEK1, MSL1, AGT, UBE2N, PURB, TRPM2, MAP3K5, TP53INP1, RPS6, BRF1, CALB1, NMT2, TH, GPAM, CTSZ, GSTA1, RGP1, ANAPC10, EIF2AK3, CRY2, PTX3, COX7A2L, NDUFA12, CASP1, ANGPTL4, EXO1, CD44, GRM7, FN1, TNFAIP1, NTRK2, RNF167, SOX18, CCND1, CYCS, MBTPS1, RAD54B, DRD2, DNAH7, DPM1, NDUFA6, MAFF, NUP37, DNAJC5, CCND3, APAF1, SMAD4, TBCE, RASGRP2, CASP2, NMNAT1, IL1A, TRMT44, PEX11G, SYNRG, CDH15, ANXA5, NTRK1, PDK4, SERPINB3, SOX5, MECOM, NDUFS3, MAP3K3, RBL1, NDRG1, PPID, SMN1, FAH, LGALS3, NDUFB7, PSMB5, ODF2, MAPK14, TRPC3, DUSP4, GRWD1, SLC39A4, UBE2G1, YWHAH, SOS1, ADAR, GPT, RBM12, SPP1, GAPDH, MT1B, SIRT1, RAD1, PSMB1, GAS7, ADM, KDM5B, SIRT3, CPNE6, GSTM2, TXNIP, PRDX2, PHF3, XBP1, CAV2, NPC1L1, STK24, RRM2, GRM5, HAX1, FXYD3, NDUFA9, ATG4B, CRYZL1, COX5A, NDUFS4, ZFP91, ABCG5, TNFRSF1A, PRDX3, ATP5F1E, BRCA2, NIN, CTNNB1, YWHAZ, ASNS, ABCG8, GPX1, MANEA, CHPT1, HNRNPM, LSM6, RELA, UQCRB, TNFRSF12A, EHHADH, CREB1, ASS1, TYW2, S100A13, MSR1, ENO2, MPHOSPH8, CCDC125, PRKDC, ARL1, RAB24, AIFM2, BCL2, URI1, SLC30A1, MPP7, NRF1, DDIT4, KIF5A, CASP4, RAC1, RAPGEF4, NASP, TRAP1, CALCRL, CDH7, EML4, SPAG7, NOX1, CCNH, IL1B, CTH, METTL16, PPP3R1, MT-CO1, SESN2, CHST1, ARPC2, RACGAP1, NTS, CHST8, UBN1, HSPA8, CARTPT, ATR, SOX14, PDCD6IP, MCM6, CAMK2A, SPINT2, PREX2, SLC5A2, GPATCH11, SREBF1, OPTN, GADD45G, IL4I1, HMGB2, ATP5F1D, TJP1, MEF2D, MGST1, OGN, TRAF1, TEK, PPP1R15B, GDNF, TOR1A, TUBE1, GALM, BAZ1B, MRC1, KLHL24, BMAL1, RWDD4, MT-ND6, MGMT, CYBB, NDUFB4, REPS1, TCIRG1, FANCD2, COL16A1, NRP1, CRMP1

Column: Data_Sheet_1.xlsx-Abbrev_Figure_5-Dieldrin; Data_Sheet_1.xlsx-Abbrev_Figure_5-DIELDRIN
Genes (15): BAG3, TUBG2, MAPT, TLR9, GCH1, BIN3, ELOVL7, CCNT2, SNCA, CD38, LRRK2, CTSB, ATP6V0A1, ALAS1, SH3GL2
